Paper: PMC10701601
Gene lists read by software from the paper's tables and supplementary files (Rummagene). Names were converted to human gene symbols, whatever the organism studied; row order is not kept.

Column: EMMM-15-e17719.nxml--Gene_name
Caption: To further test the clinical relevance of our findings, we developed an **1**  LKB1 loss gene signature list along with Log2 fold change and adjusted P‐value from our transcriptomic data (LKB1 KO cells vs. control cells)ADCY1SLC8A1PTPRHECM1SH3PXD2BNECAB2ABCB4JAG1ST3GAL1TNFRSF19SLC16A6
Genes (11): ABCB4, SLC8A1, ECM1, PTPRH, TNFRSF19, JAG1, SLC16A6, NECAB2, ADCY1, SH3PXD2B, ST3GAL1
